Source: Rummagene, which extracts columns of genes from supplementary tables. Genes are given as human symbols even where the study used another organism, and not in the table's order.

Genes (5): BSG, C4B, CASP4, CD44, FLT3LG
Column: msz111.nxml--Loc
Caption: generated per library was 28,172,786 with a standard deviation of 17,282,194.6 (range = 6,253,740–87,738,174) (**table 1**)  Details of Accessions Included in This StudyFLJATXAZCHNCOKIN

Paper: PMC6736286
